Paper: PMC10622666
Gene lists read by software from the paper's tables and supplementary files (Rummagene). Names were converted to human gene symbols, whatever the organism studied; row order is not kept.

Column: fbioe-11-1250077.nxml--Antibody
Caption: was performed as previously described in Lepage et al., 2019, using antibodies described in **Table 1**  Antibodies used for flow cytometryCD29CD44CD90CD105CD146CD34CD45MHCIMHCII
Genes (6): CD34, CD44, ITGB1, MCAM, PTPRC, THY1
